Paper: PMC6045446
Gene lists read by software from the paper's tables and supplementary files (Rummagene). Names were converted to human gene symbols, whatever the organism studied; row order is not kept.

Column: v1.xml-Table_1-Human_Sequences
Genes (13): ABCA1 ABCG1 G6PD HMGCR LDLR MRPS10 MYLIP NR1H2 NR1H3 SCARB1 SREBF1 SREBF2 STAR
